Paper: PMC12573856
Gene lists read by software from the paper's tables and supplementary files (Rummagene). Names were converted to human gene symbols, whatever the organism studied; row order is not kept.

Column: 12864_2025_12164_MOESM2_ESM.docx-1-Gene
Genes (68): RHD XPO4 SHROOM3 TUBB2A SOD1 S100A6 ADD2 TALDO1 CCS CD47 LRG1 UFM1 CNRIP1 ENO2 CNP SPTA1 SRI TSC22D4 C2 NEDD8 GLO1 DNAJB2 PDILT SERPINA7 DCAF6 RUVBL1 SNCA SPTB TANGO2 NSF MTAP UBB ELOB DHRS11 PSMD14 UBE2V2 GGCT NCF2 PSMA1 FTL PAFAH1B3 C9orf40 CHMP4A RPE GTF2IRD1 RAC2 YARS1 DTYMK DDT ITIH3 PSMB6 IGFBP3 PZP HSF1 TRIM58 CARHSP1 HNRNPK SNAP91 CAPZA2 PTMA C5 APRT RFESD DIAPH1 STMN1 FGG MTPN HSPA9
